Gene lists read by software from the paper's tables and supplementary files (Rummagene). Names were converted to human gene symbols, whatever the organism studied; row order is not kept.

Genes (8): HK1, PGAM1, HKDC1, ALDOB, HK2, PDK4, PGK1, PKM
Column: fimmu-16-1628937.nxml-Table_2-Enzyme

Paper: PMC12443842
